Paper: PMC2238763
Source: Rummagene, which extracts columns of genes from supplementary tables. Genes are given as human symbols even where the study used another organism, and not in the table's order.

Column: 1471-2148-7-243-S4.doc-0-Additional_file_4_List_of_primers_used_for_resequencing_of_the_BXO8_LPS_locus
Caption: 3 kb were selected. Plasmids were isolated by using a modified alkaline lysis protocol [**4**]  Additional file 4List of primers used for resequencing of the BXO8 LPS locus  Click here for file
Genes (30): RPGR USH2A FSCN2 TOPORS PDCD2 OFD1 RHO NR2E3 PDE6B FAM161A IMPDH1 PRPF8 PRPF31 EYS CRB1 ABCA4 MERTK CA4 PRCD RPE65 CLCC1 PRPF3 CERKL RP2 RP1 SEMA4A RP9 NRL SNRNP200 TULP1
